Paper: PMC9189812
Source: Rummagene, which extracts columns of genes from supplementary tables. Genes are given as human symbols even where the study used another organism, and not in the table's order.

Column: 42235_2022_Article_190.nxml--Function-
Caption: DE and its variants were used to examine the results, as shown in Table **2**  Comparison of evaluated results on IEEE CEC 2019 function suiteF1F2F3F4F5F6F7F8F9F10
Genes (8): ATP5PF, F10, F2, F3, F5, F7, F8, F9
